Gene lists read by software from the paper's tables and supplementary files (Rummagene). Names were converted to human gene symbols, whatever the organism studied; row order is not kept.

Genes (594): ABCA1, ABCC5, ABHD2, ACSL4, ACSL6, ACVR1B, ACVR2A, ACVR2B, ADAM10, ADAM19, ADGRB2, ADIPOR2, ADM, AFF4, AGFG1, AGO1, AGPS, AHCYL2, AK4, AKT3, AKTIP, ANKFY1, ANKIB1, ANKRD46, ANKRD52, ANO3, ANP32E, APP, APPL1, ARAP2, ARFIP1, ARHGAP12, ARHGAP5, ARID3B, ARID4B, ARK2C, ARL3, ARL8B, ARMC8, ARPP19, ASAP1, ATL2, ATP13A3, ATRX, ATXN1, ATXN7L1, AUTS2, B3GALT2, BACH1, BACH2, BAZ2A, BCAP29, BCAT1, BCL11B, BCL2L11, BCLAF3, BDNF, BEND4, BICD2, BMPR2, BNC2, BNIP2, BRWD1, BSDC1, BSN, BTBD7, BTG2, BTRC, BZW1, C1orf21, C21orf91, C2orf69, C8orf58, CAB39, CALCR, CALD1, CAMK2G, CAPRIN1, CAPRIN2, CAPZA2, CAPZB, CASR, CCDC6, CCND1, CCND2, CCNJ, CCNJL, CCNT2, CCR7, CD2AP, CD69, CDC34, CDC37L1, CDH2, CDK17, CDK6, CDKN1A, CDV3, CEMIP2, CEP41, CEP97, CFL2, CHD9, CHEK1, CHIC1, CLCN5, CLIC1, CLOCK, CMPK1, CNOT6L, CNOT7, CNTRL, COL12A1, COPS2, CPA4, CPD, CPEB1, CPEB2, CPEB3, CPEB4, CREB3L2, CREB5, CREBRF, CRK, CRKL, CSNK1G3, CTDNEP1, CUL3, CYBRD1, DAB2, DBN1, DCAF6, DCBLD2, DCUN1D3, DDHD1, DDX19B, DDX3X, DDX42, DENND4B, DENND5B, DESI2, DICER1, DIXDC1, DMD, DMTF1, DMXL1, DNAJB12, DORIP1, DPYSL2, DR1, DSTYK, DYRK1A, DYRK2, E2F2, E2F5, E2F6, EDA, EEF2K, EFR3A, EGLN3, EGR2, EIF4G2, EIF5A2, ELAVL2, ELF4, ELOVL4, ELP1, EMSY, ENPP5, ENSA, EOGT, EPG5, EPHA4, EPHA7, EPHB2, ERBB4, ERCC6, EREG, ERO1A, ESR1, ETF1, ETNK1, ETV1, EVI5, EYA1, EZH1, F3, FAM117B, FBXO21, FBXW11, FBXW7, FEM1C, FGD4, FGF2, FHIP2A, FHL2, FIGN, FKBP5, FNDC3A, FNDC3B, FNIP1, FOXJ3, FOXO3, FOXP1, FRAS1, FRMD4B, FUT4, FZD4, G3BP2, GAB1, GABRA4, GALNT1, GALNT7, GAN, GAS7, GATAD2B, GHR, GIPC1, GIT2, GLIS3, GNPDA1, GNPTAB, GNS, GOLGA3, GOSR1, GPC6, GPCPD1, GPR137C, GPR26, GPR63, GRAMD2B, GRIN2B, GSKIP, GXYLT1, HAPSTR1, HAS2, HDX, HIC2, HIF3A, HIPK3, HLF, HMGA1, HMGA2, HNRNPU, HOXA1, HPS5, HTR2A, HYCC2, ICMT, IGF1R, IGF2BP3, IKZF2, IL13, IL6R, INO80D, INSIG1, INTS6, IPO9, IRAK2, IRF1, IRF6, IRS2, ITGB3, ITGB8, ITM2B, ITPRIPL2, JAK1, JPT1, KCNC4, KCTD21, KDM7A, KDSR, KIF5A, KIF5C, KLF9, KLHL2, KMT2A, KMT5B, LAMC1, LCOR, LDLR, LHFPL2, LHX6, LIN28A, LIN28B, LPGAT1, LRP1B, LRP6, LRP8, LUZP1, MAP3K2, MAP3K9, MAP4K4, MAPK1, MAPRE3, MARCHF6, MARK1, MBNL2, MCFD2, MEIS2, METAP1, MFAP3L, MGAT4A, MIB1, MIER3, MINDY3, MIPOL1, MKNK1, MKRN1, MLLT10, MLLT3, MMP14, MMP16, MOB4, MTDH, MTF1, MTMR3, MXD1, MYH9, MYLIP, MYO5A, N4BP1, NAA15, NAA30, NABP1, NAP1L1, NBEA, NCOA3, NDEL1, NDRG3, NEDD4L, NEK6, NFAT5, NFIA, NFIB, NKD1, NLGN4X, NME4, NOL4L, NOVA1, NPAS3, NPAT, NPEPPS, NR1D2, NR2C2, NR2F2, NR4A2, NR4A3, NR6A1, NRAS, NSD1, NSMAF, NTN4, NUFIP2, NUP50, OGT, ONECUT2, OSBPL3, OSTM1, OTUD3, OTUD4, OXR1, PAFAH1B1, PAK3, PALD1, PALLD, PAN3, PAPPA, PARD6B, PBX3, PCDH11Y, PCDHA10, PCDHA11, PCDHA2, PCDHA3, PCDHA4, PCDHA5, PCDHA6, PCMTD1, PDCD10, PDCD1LG2, PDE12, PDGFRA, PDK4, PDPR, PDZD2, PELI2, PEX5L, PFN2, PGM2L1, PHACTR2, PHF20, PHTF2, PIK3R1, PIK3R3, PIP4K2A, PIP4P1, PKD2, PKIA, PKN2, PLAG1, PLCB1, PLEKHA1, PLEKHA3, PLEKHA5, PLSCR4, PLXNC1, PNISR, POLR3G, POU2F1, PPARGC1A, PPIP5K2, PPM1A, PPP1R15B, PPP2R2A, PPP6C, PRICKLE2, PRKG1, PRKRA, PRRG1, PRRX1, PTHLH, PTP4A2, PTPN3, PTPN4, PTPRB, PTPRD, PURA, PURB, PXYLP1, QKI, RAB11FIP4, RAB23, RAB5B, RAD23B, RALB, RAP1A, RAP1B, RAP2B, RAP2C, RARB, RASGRP1, RBL2, RBM24, RC3H1, RCAN1, RDX, REEP3, RGL1, RGMA, RGMB, RND3, RNF125, RNF141, RNF20, RNF217, RNF38, RNF4, ROCK2, RPL15, RPS6KA5, RRM2, RSBN1, RSPO3, RUNX1T1, SACS, SAMTOR, SAR1B, SCD, SCN8A, SEC63, SEMA4C, SEMA6D, SENP2, SEPTIN2, SERP1, SESN3, SGK3, SH2B3, SH3GL2, SHOC2, SIAH1, SIX4, SLC12A5, SLC22A23, SLC25A32, SLC40A1, SLC4A4, SLC52A2, SLF2, SMAD7, SMARCC1, SMARCD1, SNCG, SNRK, SNX13, SNX16, SOBP, SOCS1, SOCS5, SOCS6, SOWAHC, SOX4, SP1, SPATS2L, SPRYD4, SREK1, SSH1, STAT3, STK24, STK38, STK4, STX3, SUCO, SUN2, SUSD6, SV2B, SYNPO2L, TACC1, TANC2, TBKBP1, TBL1XR1, TDG, TENT4A, TENT4B, TGFBR3, TGIF1, THBS1, THRB, TLE4, TMCC1, TMEM106B, TMEM255A, TMF1, TNKS2, TNPO1, TNRC6B, TOP1, TP53, TPM3, TRAF3, TRIM8, TRPS1, TSC1, TSPAN5, TTLL4, TUSC2, TWF1, UBE2D3, UBE2J1, UBE2W, UBE3C, UBFD1, UBL3, UBR5, UHRF2, USP24, USP25, USP32, USP44, USP46, UTRN, VEGFA, VPS26A, WASL, WDFY3, WDR37, WEE1, WIPI2, XIAP, XKR8, XPO1, XRN1, YIPF4, YOD1, YTHDC1, YWHAH, ZBTB10, ZBTB18, ZBTB34, ZBTB4, ZBTB44, ZBTB7A, ZFYVE26, ZHX1, ZNF148, ZNF341, ZNF362, ZNF512B, ZNF644, ZNF704, ZNF711, ZNF827, ZNFX1
Column: 41598_2025_29379_MOESM2_ESM.xlsx-S4-Supplementary_Table_S4_Prediction_of_differential_miRNAs_target_genes

Paper: PMC12770631
